Source: Rummagene, which extracts columns of genes from supplementary tables. Genes are given as human symbols even where the study used another organism, and not in the table's order.

Genes (8): SLC7A6, SOD1, SLC3A1, SLC7A1, SLC1A1, HSPA1A, SLC6A14, IGF1
Column: main.nxml-Table_4-Gene_name

Paper: PMC12807844
